Paper: PMC12819284
Gene lists read by software from the paper's tables and supplementary files (Rummagene). Names were converted to human gene symbols, whatever the organism studied; row order is not kept.

Column: fimmu-16-1695213.nxml-Table_2-Only_proteins_present_in_at_least_70_plasmas_of_one_of_the_plasma_donor_groups_and_enhanced_1_2_or_more_folds_compared_to_young_are_listed
Genes (76): ADIPOQ ALCAM AMBP APCS APOH AZGP1 B2M C1QC C1R C2 C4A C4BPA C4BPB C4B_2 C5 C6 C7 C9 CCDC112 CD14 CFD CFHR5 CFI CRP CST3 DCSTAMP EFEMP1 F5 F9 FCGBP FGA FGB FGG FGL1 HGFAC HP HSP90B1 IGFBP6 ITIH3 ITIH4 KRT1 KRT5 LBP LCP1 LPA LRG1 LYVE1 LYZ MAN1A1 MASP2 MGP NID1 NRP1 OAF ORM1 ORM2 PAK6 PCOLCE PCSK9 PIGR POSTN PRG4 PROS1 QSOX1 RARRES2 S100A8 S100A9 SAA1 SAA2 SERPINA3 SERPING1 SHBG SOD3 VASN VWF ZNF280C

Column: fimmu-16-1695213.nxml-Table_3-Entrez_Gene_symbol
Genes (6): IFNG IL10 IL1A IL1B IL6 TNF

Column: fimmu-16-1695213.nxml-Table_5-Unnamed_1
Genes (34): AGT APOA4 CA1 CD44 CP DIP2B ENPP2 FCN3 FETUB FGL1 FITM1 FN1 HBA2 HBB HBD ITIH4 MGP NAE1 NCAM1 OR2F1 ORM1 ORM2 PPP1R11 PRDX1 PRDX2 PROS1 PZP SERPINA6 SERPINA7 SHBG SLC4A1 TRPT1 TTR VASN

Column: Table1.docx-0-Unnamed_1
Genes (47): ALCAM APCS AZGP1 B2M C1R C4A C5 C7 CALR CD44 CFI COMP CST3 EFEMP1 F5 FBLN1 FGA FGB GGH HGFAC HP HSP90B1 IGFBP6 ITIH3 KRT1 KRT10 KRT14 KRT5 KRT6A LDHB MAN1A1 NID1 NRP1 PCOLCE POSTN PPIH PROS1 PZP QSOX1 RARRES2 S100A8 S100A9 SAA2 SERPING1 SOD3 VASN VCAM1
